Paper: PMC10073203
Gene lists read by software from the paper's tables and supplementary files (Rummagene). Names were converted to human gene symbols, whatever the organism studied; row order is not kept.

Column: mmc3.xlsx-supp_table2-chen_transcript
Caption: well as all other data gathered for the 715 ORFs can be found in **Table S2**  Table S2. Data for the 715 ORFs analyzed in this study, related to allfigures
Genes (488): ABCB9 ABCC5 ABHD17A ABHD2 ACOT8 ACP6 ACTR6 ADAMTS9 ADGRL3 ADSL AGPAT4 AKT2 ALKBH2 ALPK2 ALS2 ANAPC15 ANKEF1 ANKRA2 ANKRD13C AP5M1 APBB2 AREL1 ARHGEF11 ARL5A ATF7IP2 ATG13 ATG16L1 ATXN1 B4GALT3 B4GALT4 BCLAF1 BIVM BMAL1 BMP2 BMP4 BMP5 BMP7 BMPR2 BPGM BRINP1 BTN3A1 C11orf24 C11orf71 C13orf42 C14orf132 C18orf54 C2CD5 C6orf62 CAB39L CACNA1C CACNA2D1 CASZ1 CBLL1 CC2D2A CCDC141 CCDC80 CCSER2 CDC42BPA CDC42EP1 CDH11 CDH8 CDIPT CEMIP2 CEP250 CEP68 CFLAR CGGBP1 CHFR CHID1 CHODL CHPF2 CHRM2 CHST15 CHST3 CILK1 CLASP1 CLCN3 CLCN4 CLOCK CLPTM1L CNOT1 COA1 COL26A1 COMMD5 COPG2 CPEB4 CREB3L2 CREBL2 CRLS1 CSGALNACT2 CSNK1G3 CSRNP3 CTBP1 CTNS CUL5 CUTC CWC15 CYB561A3 CYP2R1 CYREN DCAF6 DCLRE1B DDIT3 DEDD DENND5A DMPK DNAJB2 DOK4 DPH2 DSEL DTWD1 DXO DZIP1 EBAG9 ECSIT EEIG1 EIF4G2 ELMOD3 EPN2 ERGIC2 ERMAP ERVK3-1 ESCO1 ESYT1 ETV1 EXOC5 EXT1 EXTL1 EXTL3 FAM110D FAM13B FAM217B FAM222B FAM227B FAM234A FAM53C FASTKD1 FBXL5 FBXO5 FBXW2 FGF13 FIGN FKRP FLCN FLRT2 FOXN2 FOXN3 FREM1 FRYL FYCO1 GABRP GANC GASK1B GFOD2 GGA1 GGPS1 GMPR2 GNPAT GPBP1L1 GPRIN3 GRM4 GUCY1A1 GULP1 HAUS6 HBS1L HDAC5 HEPH HERC4 HIRA HLA-E HMGXB4 HPS4 IBTK ICE2 IFNAR1 IFRD1 IGF1R IKZF5 IRAK4 IRS1 IRX3 ITGB8 IVNS1ABP JMJD1C JOSD1 KANK1 KAT6A KCTD11 KCTD15 KHK KIAA0319L KIAA1191 KIF1C KIF3B KIF3C KIF9 KLHDC8B KLHL24 KLHL3 KRT10 LDAF1 LEF1 LGR4 LHFPL2 LHFPL6 LIMA1 LIMD1 LMBR1L LMO3 LOXL1 LRATD2 LRFN3 LRRC8A LRRC8B LRRFIP2 LYPD1 LYSMD3 LZIC MAB21L2 MACC1 MACIR MAF1 MAP2K3 MAPK6 MARCHF3 MCM8 MDM2 MFN1 MICAL2 MID1 MIEF1 MIGA2 MINDY2 MLEC MLLT3 MMADHC MON1B MORN2 MORN4 MPHOSPH9 MTIF2 MTSS1 MYO10 MYO18A MYO19 MYOCD N4BP2 NAV1 NCKAP5L NDST1 NECTIN1 NETO1 NFE2L1 NFYC NIPA2 NIPAL3 NKAPD1 NLGN1 NOD1 NR1H2 NRP1 NRXN1 NUDT2 NUP50 OSBP2 OSBPL2 OTUD4 P3H3 PAK1 PAK4 PANX1 PAX6 PCGF5 PCNX4 PDE4D PELO PEX2 PEX26 PHF12 PHF20 PHTF1 PIGC PIGN PIGW PIK3CA PIK3R1 PIP5K1A PKIB PKNOX1 PLAG1 PLAGL2 PLK4 PLOD3 PNISR PNKP POMK POT1 PPARD PPM1B PPP1R15A PPP1R15B PPP1R1C PPP4R3A PPTC7 PREB PRELID1 PRKD3 PRKDC PRMT2IP PRR15 PTEN PTP4A2 PTPN13 PTPN4 PTPRA PTPRF PTPRG PTPRK PUS1 R3HDM1 RAB25 RABEP1 RABEPK RABGAP1L RANGRF RASSF4 RBM7 RELL2 RFX5 RGMB RHOB RHOF RIOK1 RITA1 RNF125 RNF168 RNF19A RPS6KL1 RPTOR RREB1 RSPRY1 RXRG SAC3D1 SAV1 SCHIP1 SCMH1 SEMA4D SERINC3 SERTAD1 SGMS1 SGSM2 SH3BP5L SH3RF2 SIPA1L1 SLC20A2 SLC25A26 SLC25A40 SLC25A44 SLC30A5 SLC30A9 SLC35A5 SLC35B4 SLC35H1 SLC38A10 SLC39A8 SLC39A9 SLC4A2 SLMAP SLX4 SMAD6 SMG5 SMIM15 SMIM30 SMPX SNN SNX13 SNX19 SOCS2 SOCS4 SORBS2 ST3GAL1 ST3GAL2 ST3GAL6 ST6GAL1 ST6GALNAC5 STARD7 STK16 STOX2 STX17 STYX SVIL SYTL5 TAF2 TAFA4 TBPL1 TECPR1 THAP5 THAP7 THOC6 THTPA TINF2 TLE3 TMEFF2 TMEM125 TMEM168 TMEM198 TMEM250 TMEM51 TMEM59 TMEM63A TMEM68 TMTC3 TNFAIP1 TNFRSF19 TNFRSF21 TNIK TOR1AIP1 TPST2 TRAF7 TRAK2 TRERF1 TRIM41 TRIM56 TRIM69 TRMT2B TRPM3 TSC1 TSC22D2 TSPAN14 TSTD3P TTC9C TUBD1 TUBGCP3 TZMP1 UBE2E3 UBE3B UCP2 UGDH UHRF1 UMAD1 UNK USP20 USP21 USP8 VEPH1 VPS37A WASHC5 WBP1 WDR12 WDR86 WIPF1 XPOT XRCC3 ZBED3 ZBED4 ZBTB17 ZBTB38 ZCRB1 ZDHHC5 ZDHHC6 ZDHHC7 ZFAND2A ZFAND4 ZFP30 ZFYVE26 ZNF142 ZNF197 ZNF254 ZNF260 ZNF283 ZNF317 ZNF322 ZNF420 ZNF426 ZNF45 ZNF454 ZNF496 ZNF501 ZNF518A ZNF585A ZNF599 ZNF664 ZNF672 ZNF678 ZNF740 ZNF8 ZNF81 ZSCAN32

Column: mmc3.xlsx-supp_table2-CAT_geneName
Caption: well as all other data gathered for the 715 ORFs can be found in **Table S2**  Table S2. Data for the 715 ORFs analyzed in this study, related to allfigures
Genes (489): A2ML1 ABCB9 ABCC5 ABHD17A ABHD2 ACAP1 ACOT8 ACP6 ACTR6 ADAMTS9 ADGRL3 AGPAT4 AKT1S1 AKT2 ALKBH2 ALPK2 ALS2 ANAPC15 ANKEF1 ANKRA2 ANKRD13C AP5M1 APBB2 AREL1 ARHGEF11 ARL5A ATF7IP2 ATG13 ATG16L1 ATXN1 B4GALT3 B4GALT4 BCLAF1 BIVM BMAL1 BMP2 BMP4 BMP5 BMP7 BMPR2 BPGM BRINP1 BTN3A1 C11orf24 C11orf71 C13orf42 C14orf132 C18orf54 C2CD5 C6orf62 CAB39L CACNA1C CACNA2D1 CAPN3 CASZ1 CBLL1 CC2D2A CCDC141 CCDC80 CCSER2 CDC42BPA CDC42EP1 CDH11 CDH8 CDIPT CEMIP2 CEP250 CEP68 CFLAR CGGBP1 CHFR CHID1 CHODL CHPF2 CHRM2 CHST15 CHST3 CILK1 CLASP1 CLCN3 CLCN4 CLEC2D CLOCK CLPTM1L CNOT1 COA1 COL26A1 COMMD5 COPG2 CPEB4 CREB3L2 CREBL2 CRLS1 CSGALNACT2 CSNK1G3 CSRNP3 CTBP1 CTNS CUL5 CWC15 CYB561A3 CYP2R1 CYREN DCAF6 DCLRE1B DDIT3 DEDD DENND5A DMPK DNAJB2 DOK4 DPH2 DSEL DTWD1 DXO DZIP1 EBAG9 ECSIT EEIG1 EIF4G2 ELMOD3 ENTPD7 EPN2 ERGIC2 ERMAP ESCO1 ETV1 EXOC5 EXT1 EXTL1 EXTL3 FAM110D FAM13B FAM217B FAM222B FAM227B FAM234A FAM53C FASTKD1 FBXL5 FBXO5 FBXW2 FGF13 FIGN FKRP FLCN FLRT2 FOXN2 FOXN3 FREM1 FRYL FYCO1 GABRP GANC GASK1B GFOD2 GGA1 GGPS1 GMPR2 GNPAT GPBP1L1 GPRIN3 GRM4 GUCY1A1 GULP1 HAUS6 HBS1L HDAC5 HEPH HERC4 HIRA HLA-E HMGXB4 HPS4 IBTK ICE2 IFNAR1 IFRD1 IGF1R IKZF5 INO80B IRAK4 IRS1 IRX3 ITGB8 IVNS1ABP JMJD1C JOSD1 KANK1 KAT6A KCTD15 KHK KIAA0319L KIAA1191 KIF1C KIF3B KIF3C KIF9 KLHDC8B KLHL24 KLHL3 KRT10 LDAF1 LEF1 LGR4 LHFPL2 LHFPL6 LIMA1 LIMD1 LMBR1L LMO3 LOXL1 LRATD2 LRFN3 LRRC8A LRRC8B LRRFIP2 LYPD1 LYSMD3 LZIC MAB21L2 MACIR MAF1 MAP2K3 MAPK6 MARCHF3 MCM8 MDM2 MFN1 MICAL2 MID1 MIEF1 MIGA2 MINDY2 MLEC MLLT3 MMADHC MON1B MORN2 MORN4 MPHOSPH9 MTIF2 MTSS1 MYO10 MYO18A MYO19 MYOCD N4BP2 NAV1 NCKAP5L NDST1 NECTIN1 NETO1 NFE2L1 NFYC NIPA2 NIPAL3 NKAPD1 NLGN1 NOD1 NRP1 NRXN1 NUDT2 NUP50 OSBP2 OSBPL2 OTUD4 P3H3 PAK1 PAK4 PANX1 PAX6 PCGF5 PCNX4 PDE4D PELO PEX2 PEX26 PHF12 PHF20 PHTF1 PIGC PIGN PIGW PIK3CA PIK3R1 PIP5K1A PKIB PKNOX1 PLAG1 PLAGL2 PLK4 PLOD3 PMF1 PNISR PNPLA8 POLD1 POMK POT1 PPARD PPM1B PPP1R15A PPP1R15B PPP1R1C PPP4R3A PPTC7 PREB PRELID1 PRKD3 PRKDC PRMT2IP PRR15 PTEN PTP4A2 PTPN13 PTPN4 PTPRA PTPRF PTPRG PTPRK PUS1 R3HDM1 RAB25 RABEP1 RABEPK RABGAP1L RANGRF RASSF4 RBM7 RELL2 RFX5 RGMB RHOF RIOK1 RITA1 RNF138 RNF168 RNF19A RPS6KL1 RPTOR RREB1 RSPRY1 RXRG SAC3D1 SAV1 SCHIP1 SCMH1 SEMA4D SERINC3 SERTAD1 SGMS1 SGSM2 SGSM3 SH3BP5L SH3RF2 SIPA1L1 SLC20A2 SLC25A26 SLC25A40 SLC30A5 SLC30A9 SLC35A5 SLC35B4 SLC35H1 SLC38A10 SLC39A8 SLC39A9 SLC4A2 SLMAP SLX4 SMAD6 SMG5 SMIM15 SMIM30 SMPX SNN SNX13 SNX19 SOCS2 SOCS4 SORBS2 ST3GAL1 ST3GAL2 ST3GAL6 ST6GAL1 ST6GALNAC5 STARD7 STK16 STOX2 STX17 STYX SUGCT SVIL SYTL5 TAF2 TAFA4 TBPL1 TECPR1 THAP7 THOC6 TINF2 TLE3 TMEFF2 TMEM125 TMEM168 TMEM198 TMEM250 TMEM51 TMEM59 TMEM63A TMEM68 TMTC3 TNFAIP1 TNFRSF19 TNFRSF21 TNIK TOR1AIP1 TPST2 TRAF7 TRAK2 TRERF1 TRIM41 TRIM56 TRIM69 TRMT2B TRPM3 TSC1 TSC22D2 TSPAN14 TSTD3P TTC9C TUBD1 TUBGCP3 TZMP1 UBE2E3 UBE3B UCP2 UGDH UHRF1 UMAD1 UNK USP20 USP21 USP8 VEPH1 VPS37A WASHC5 WDR12 WDR86 WIPF1 XPOT XRCC3 ZBED3 ZBED4 ZBTB17 ZBTB38 ZC3H10 ZCRB1 ZDHHC5 ZDHHC6 ZDHHC7 ZFAND2A ZFAND4 ZFYVE26 ZMAT3 ZNF142 ZNF254 ZNF260 ZNF283 ZNF317 ZNF322 ZNF420 ZNF426 ZNF45 ZNF454 ZNF496 ZNF501 ZNF518A ZNF544 ZNF573 ZNF585B ZNF599 ZNF660 ZNF664 ZNF672 ZNF678 ZNF740 ZNF81 ZSCAN32
